Paper: PMC8679797
Source: Rummagene, which extracts columns of genes from supplementary tables. Genes are given as human symbols even where the study used another organism, and not in the table's order.

Column: NIHMS1758152-supplement-Table_S3.xlsx-Sheet1-Gene_Symbol
Caption: 89 larger than +1.0 (increased expression), ranging from −5.5 to +3.3 (Tables S2 and **S3**)
Genes (109): A2M ABCC10 ABCC4 ACO2 ALYREF AP3B2 AQR CDK8 CHEK1 CHMP6 CKAP5 CPSF6 CREM CSNK2B CTDP1 DDX42 DNAJC8 DTD1 FCER2 FUBP1 FYRD1 GFRA4 HNRNPC IRF6 ITGAM KCNJ6 KMT5A KPNA6 LSM2 MAT2A MED14 MED17 MED20 MED24 MED26 MED27 MED30 MED6 MED8 MX1 MYH4 NANS NMNAT2 NXF1 ODC1 PGD PIK3R3 PLK1 POLE POLM POLR2A POLR2B POLR2C POLR2D POLR2F POLR2G POLR2H POLR2I POLR2J3 POLR2K POU2F3 PPAT PRP4K PRPF8 PSKH1 PSMC1 PSMC2 PSMD1 RAN RBM39 RCN3 RETSAT RNGTT RRM1 RRM2 SCNN1D SF3A2 SF3A3 SF3B1 SF3B3 SF3B4 SLC60A1 SMNDC1 SNAPC3 SNRPA SNRPA1 SNRPB SNRPD1 SNRPD3 SNRPE SNRPF SNRPG SPEN SRMS SRSF1 SSU72 SUPT5H SUPT6H SUZ12 THOC1 TMX2 UBE2E2 UCK2 UNC13A USPL1 VPS26A WEE1 XPNPEP1 ZNF207

Column: NIHMS1758152-supplement-Table_S1.xlsx-Sheet1-Symbol
Caption: including genes that were previously shown to modulate SMN protein expression (shown in italics) (**Table S1**)
Genes (100): ACAT2 ACTR1A ADAM32 ADAMTS20 ANGPTL4 ANKRA2 APBA2 ATP2B2 BARX1 CAD CAPRIN1 CNOT1 CPSF1 CRIP3 DDI2 DHX15 DLST EGLN1 EIF5B ELOB EP400 GABPA GLT8D1 GTF2E1 HCFC1 HGS HMX1 HNRNPA2B1 HS3ST1 ISX ITGAV KCNB2 KCTD9 KIR2DL5B KRT83 LEO1 LONP2 LSG1 MAFK MAP4 MEOX2 MEP1B MRS2 NACC1 NEURL2 NOP2 NSD2 NUCLEOLIN PATE1 PCDHB8 PDE6A PGS1 PHPT1 PIGM PNN POU4F2 PPP1R10 PPP2R5C PPP4C PPP6R1 PRSS58 PSMD4 PTK2B PTPRZ1 PUF60 RAB1B RANBP2 RBFOX1 RELB RPS6KB1 SAP18 SIAH1 SLC4A5 SLC6A4 SRSF3 SUPT16H TCFL5 TEAD1 TFAP2C TMPRSS5 TMPRSS6 TRO TSG101 TTF1 U2AF1 U2AF2 U2SURP UBA1 UBA7 UBE2D3 UCP3 VIP WDR33 XPA YWHAE YWHAG YY1 ZNF213 ZNF281 ZNF74

Column: NIHMS1758152-supplement-Table_S2.xlsx-Sheet1-Gene_Symbol
Caption: (reduced expression) and 89 larger than +1.0 (increased expression), ranging from −5.5 to +3.3 (**Tables S2**)
Genes (92): ACAT2 ACTR1A ADAM32 ADAMTS20 ANGPTL4 ANKRA2 APBA2 ATP2B2 BARX1 CAD CAPRIN1 CNOT1 CPSF1 CRIP3 DDI2 DHX15 DLST EGLN1 EIF5B ELOB EP400 GABPA GLT8D1 GTF2E1 HCFC1 HMX1 HNRNPA2B1 HS3ST1 ISX ITGAV KCNB2 KCTD9 KIR2DL5B LEO1 LONP2 LSG1 MAFK MAP4 MEOX2 MEP1B MRS2 NACC1 NEURL2 NSD2 NUCLEOLIN PATE1 PDE6A PGS1 PHPT1 PIGM PNN POU4F2 PPP1R10 PRSS58 PSMD4 PTK2B PTPRZ1 PUF60 RAB1B RANBP2 RBFOX1 RPS6KB1 SAP18 SIAH1 SLC4A5 SLC6A4 SRSF3 SUPT16H TCFL5 TEAD1 TFAP2C TMPRSS5 TMPRSS6 TRO TSG101 TTF1 U2AF1 U2AF2 U2SURP UBA1 UBA7 UBE2D3 UCP3 VIP WDR33 XPA YWHAE YWHAG YY1 ZNF213 ZNF281 ZNF74

Column: nihms-1758152.nxml--Gene_symbol
Caption: hnRNP A2, U2AF1, U2AF2, PUF60, and SRSF3 were all high-scoring hits in the screen (**Table 2**)  Reidentified modifiers of SMN expression: Genes identified in the RNAi screen that were previously shown to alter SMN expressionU2AF1PUF60HNRNPA2B1U2AF2UCHL1MIB1SRSF11SRSF3
Genes (8): HNRNPA2B1 MIB1 PUF60 SRSF11 SRSF3 U2AF1 U2AF2 UCHL1
